Paper: PMC4333160
Gene lists read by software from the paper's tables and supplementary files (Rummagene). Names were converted to human gene symbols, whatever the organism studied; row order is not kept.

Column: 12936_2015_562_MOESM24_ESM.xls-msp1-table-Unnamed_5
Genes (32): EPB41, CLSTN1, DST, KLHL5, FAM13B, SCAPER, MADD, SEC31A, GDAP2, IFT20, YWHAE, RABGAP1, STK3, ARFGAP1, DIPK2A, ANK2, MYO7A, CKAP5, DYNC1H1, TRAF1, MYO1E, DNM1, EEA1, ANK3, CEP170, YTHDF2, ABCA5, PRKCB, ACAP3, RAB23, SPOCK2, SPTBN4

Column: 12936_2015_562_MOESM23_ESM.xls-table4-plasmodium35-human39-Human_protein_ID
Genes (39): CACNB4, ARFGAP1, APOB, IFIT1, MAGED1, SEC31A, PSD3, RAB23, C4B, EPB41, MAPK8IP3, YWHAE, APOA1, APOE, TTR, MAP4K4, C4A, UNC13C, ABCA5, PCM1, TRAF1, YWHAQ, CACNB2, HSP90AA1, DNM1, ARPC3, ZYX, TANK, LAMB1, YWHAG, PDIA4, PPP1R17, DYNC1H1, EPHX1, TBK1, KIF5C, SKI, EEA1, STK3
